Paper: PMC2837080
Source: Rummagene, which extracts columns of genes from supplementary tables. Genes are given as human symbols even where the study used another organism, and not in the table's order.

Column: v1.xml-Table_1-TLR
Genes (7): TLR10 TLR3 TLR4 TLR5 TLR7 TLR8 TLR9
